Source: Rummagene, which extracts columns of genes from supplementary tables. Genes are given as human symbols even where the study used another organism, and not in the table's order.

Genes (918): DBI MRPS34 JAGN1 TTBK1 TMED9 VAV2 TRAPPC6B STX2 ATF5 IFRD2 RND3 POGZ PEX11A SOX13 MOGAT3 RARS1 QPRT COX8A TUBB2A CES1 OLFM2 AKR1C3 PHYH AK2 LZTR1 ALDOC GLTPD2 GRB14 MMADHC CROT SLC19A1 ERGIC1 FAM8A1 ASPDH GALNT18 AQP3 ZW10 CSMD3 CDC42BPA GPD1 ABHD17B FUOM HAO2 GPAM ABCG5 COLEC11 MOCS1 VPS41 COMTD1 UBXN10 LSR IL10RB ASGR2 OAF NDUFS7 ANAPC11 ACLY NKIRAS1 CUTC CYP4F11 HLF CRYZ PTPRU EPS8 ZNF821 ELK1 SLC30A10 PREPL ATP5MC3 SH2D4A RNF123 MMACHC LYVE1 SERINC5 CLN8 RETREG3 SYNE4 RNF185 PRR5 AGBL5 SLC28A1 UCHL3 CHCHD10 DAO GCFC2 SLC39A14 EXT2 TEAD1 DHX33 ANO7 WDFY3 SLC17A2 ID1 TMEM97 OCEL1 SLC23A1 RRAGA VPS4A CAMK1D SAA4 INHBE SCAP ZNF595 REEP6 ASGR1 PRAP1 ACCS FZR1 ERP29 CFHR3 COX6C NCAM2 STBD1 GNAI1 FBXO3 BHLHE40 ALS2CL PIK3C2G SLC25A18 GALE MPND PLPP3 CRYAA SLC27A5 CEBPG ARRB1 SMIM20 FURIN MRPS14 LAPTM4B CNKSR3 PGM2 SORD IPO4 OCIAD2 ARLN ALDH7A1 NAPRT REX1BD ELFN1 WDR72 CMAS NDUFB8 MRPS27 GPR37 SLC27A2 SAT2 SHC2 PHGDH PALM2AKAP2 SGK2 YIPF2 NFIX ZNF552 LIMS2 GCC1 FBXO28 AZGP1 ALDH2 KIF19 SNRK ORM2 AK4 ATP5MJ ZMYND11 MVB12A RMDN1 PDE2A EHMT1 GLO1 UMPS IVD PRPF18 ACOT2 RDH13 BRD3 GC ISM1 ARV1 SLC9B2 TADA3 DHRS7 HEPACAM CD14 PPP1R3B PAQR9 ADSS1 PEPD LRCOL1 KANK1 ZFAND2A CTNNBL1 ICAM3 FTCD WDR5 SIVA1 CCDC82 CYP27A1 DNAH14 CLEC3B CLK4 COA6 SIAE RALA AMFR SLC5A9 SPPL2A SLC12A7 TMEM69 CACNA1H G0S2 MPPED1 SRRM1 FGD4 CIC IRF2BP1 ADCY9 PCLO MICU3 OXA1L RTKN CYP17A1 ZC3H12C TCIM COL27A1 RNF207 SHROOM1 ARHGEF10L PDXP ANAPC15 HEBP1 COX5B SLC35A3 GADD45B CCNK CYP4F2 RNF144B NDUFB4 F10 F11 EPB41L4B ACAA1 LYPLA1 TMEM120A ATG2B CD55 LIPC AADAC TBC1D13 PNP CCT8 ACAT1 ANGPTL8 ZFAND2B NFIB UQCRC1 NARS2 LRP5 MRPL52 YOD1 WNT10A CLPTM1L PANK3 NOAZFP SPIN3 F2 RAD23A APOA2 P4HB BMP1 NDUFB2 NDUFAF8 TP53INP1 FBXO2 LSM14B DDX42 PAOX TPD52 TMEM53 HMBOX1 TRIP6 DHCR24 PLS3 PRODH2 MPC1 TXNRD2 LCAT ATOH8 ECM1 RAB21 PFDN2 DDB1 UGP2 TM6SF2 HNF4A AP2S1 DUSP1 ERRFI1 ZNF618 HACL2 TAF6L CPE HCFC1 PIK3R2 GRAP CDK3 WDR59 PRPF40B HINT3 BPNT1 PACRGL CFAP68 TMEM63A PRKAA1 SLC17A9 TIMM17A MARCHF6 EPHA1 GATM GUSB VTN SORL1 SETD3 FAABTP NELFE UQCC2 PINK1 VARS2 ZNF189 CEMIP2 DOCK5 NEU4 KIF12 TACO1 GJB1 TMEM14A ADH4 SLC25A20 OAZ2 FAM114A2 ANGPTL6 ATL3 CAAP1 BCAR1 NADK2 MME MRPL46 OARD1 SS18L1 AK3 POLE PSMG1 HEXIM1 APBB2 SMIM26 EID1 R3HDM2 SERPINA7 GATA4 UQCRC2 PLIN2 PEX19 CHD7 APOE MTX2 PEX16 ULK1 CABLES1 SPTBN2 DNPH1 SLC15A1 TRIM55 ABCC9 GADD45G PON1 ENPP1 FAM168A LAMC1 CYP7A1 ALAD TTPAL UBXN8 NEDD4 HPGDS ZCCHC14 CDHR2 AGAP3 RGS16 AS3MT CTSF HINT2 CMIP HNF1A CDK18 DBP DDAH1 CHST13 MRPL57 THRSP COMMD7 TMEM205 ABCA5 MGST3 PXN PPFIBP2 MTFR1 KIF21A ZBTB10 SMIM7 FZD4 COMT HEBP2 UQCRQ CHID1 MIF SHMT1 TOR1AIP1 VIPR1 CTBS SLIRP DDT CDH1 CDA FEZ1 GFRA1 ERG28 SUMF1 CFHR1 LECT2 FAM162A RNF7 IKBKG RNF170 FANCC SKP1 SIK2 GPAA1 GET4 KLHL20 ENTPD5 SLC6A1 HAPLN4 SMIM24 MVK ARSB CERK CXXC5 RELN MAP2K1 SIGIRR INHBC IMMP2L RNF130 SUN1 FDX1 CGN HLA-G LY6E BAIAP2 PPIF GET1 ST6GAL1 CPOX SEH1L GALK1 SLC25A17 SLC22A7 MRPS24 MRPL22 TRIOBP PER1 MRPL2 MAN2A2 TSR3 ZMAT5 NOCT CERS4 ONECUT2 SHD RREB1 ZDHHC8 AGT APCS UQCRB HS6ST1 TXN LRRC40 PBLD TIMCC RARRES2 IFITM10 PDIA6 NDUFA1 FAM151A HADHB VTA1 KAT2A EMC1 CALR CLYBL IFT43 RETREG1 CFAP20 PCTP PEX14 NDUFA10 GLUD1 CNTFR TRAP1 CLUH PHF10 NDUFB10 MRPL14 LGALS8 FBXO22 PEX11G CIPC TRPM7 SLC45A3 C1orf53 KHK PDP2 TMEM98 TIGD2 DDRGK1 HSD17B14 FBXO17 FKBP2 PRDM5 TRAPPC5 ACVR2A FCAMR SH3PXD2A POLD2 PROSER2 PIGY SLC25A44 OVOL1 CLTRN MRPL19 ELOVL6 BCS1L FBXO44 NUDCD2 SEPTIN4 UNC13B ETS2 MAN1B1 PEMT TMEM63B SEMA4B NIPSNAP1 NQO2 BCHE EFNA1 ANKRD11 STT3A EXOC3L4 PPP6R2 SLC35D1 PPFIBP1 AKTIP ABCA8 APOM JMJD8 BACE1 SPCS2 POLR2I TRUB2 RAMP3 NR0B2 LRWD1 USP30 HAO1 SMCO4 L2HGDH FLNB MTMR10 PITPNM2 SAMD4A PPP1R11 TAPT1 SULT1C4 MAOB SMAD6 DNAJC15 CLRN3 ACADSB OPLAH JAKMIP2 CDK10 ZFPM1 PDIA4 APOA1 GHR CAT TKFC ELAVL1 SNRPF NDUFB3 POLR2J TOR3A NAA38 SCRN2 COQ8A AIMP2 KDM8 CLEC1B CYP4A22 C8A TBCD INSIG2 PGGHG FASN SPSB3 SESN3 SERPINF1 IFRD1 NDUFC1 C19orf12 TBCA CYP4F8 AP3S2 DTX1 PLEKHA1 LACTB CHTF8 EEFSEC FASTKD2 SLC26A1 GAS2 UGT2B28 MPC2 CYP26A1 ABCF3 TMEM230 KLF10 CYP2D6 UTP25 CYP4F12 MAMDC4 PON2 NDUFB11 HMGCS1 GGCX F7 IARS2 TMEM184A MAST4 MRPL24 RETSAT NISCH ARSA ACADS MAGI1 KIAA1143 NAT8 SMO DHRS2 SKI MKKS FAH SACK1G MSRA VWCE RNF11 HSD11B1 SSU72 SC5D SLC25A47 COX7A2 RRBP1 EARS2 AKR1C1 TMEM256 CISD3 SFMBT1 PPP2R5B PGLYRP2 SLC17A3 IPO13 EVA1A FN3K MRPL15 TXNL4A GCKR ARSD LPCAT3 LGALS1 TMEM134 SFXN4 LIN7A TRAF7 MGLL UBAP2L EIF2B3 GOT2 MAU2 NDUFS4 HLA-DQA2 GATC NINL STX17 SEPSECS ERO1B TMEM141 SERPINF2 FXYD6 STOML2 FABP1 CDC42BPB PYGL MRPL23 MAP2K6 NSMF ATP5PO NDUFV1 CYB5A APOC4 KPNA6 CNBP GCDH SPATA20 GADD45GIP1 HSPB1 PUS3 CEP63 ODR4 SLC25A42 DGAT1 FAM171A1 DEFB1 IYD SPIRE2 AKR7A3 PMF1 SRXN1 QDPR CHCHD7 HIBCH NAXE RALGPS2 GNG12 MAP7 IP6K3 METTL2B ARIH1 RRP1B ARRDC4 NECTIN3 SEC14L3 ABCB7 POLR2C ARSL HSPD1 SAMM50 CPN2 POFUT1 TMEM70 THNSL2 MCC CES4A CDC34 PLOD2 MAL2 COX6A1 CNIH4 PDAP1 NFYA PHC2 RDH10 HYI PPTC7 CD9 INTS12 SULF2 NR1D1 VPS51 UROC1 ATAD1 PKLR MRPL58 FBXL4 TTR TMX4 NUDT9 TEX30 IGFBP4 PPP1R3C PSMD7 DERA TNKS KTN1 DDX24 APOC2 MRPL55 ADH6 CD151 SPG21 ITIH1 DGAT2 LDHD ADAMTS17 GOLGA5 NSMCE1 ANKS4B C1QBP LMBR1 CYC1 RNF144A SERPINE1 CCL16 AMPD2 LEAP2 ACOT1 TBX15 CSAD NADK PHYHD1 KIAA0232 PYROXD2 ZNF146 LURAP1L PGPEP1 SPRED2 OBSL1 HOOK1 HTATIP2 SIK3 MAP3K11 LDB2 CA5A NDUFA13 ADRM1 TNNC1 FKBP8 PHKA2 ANKRD28 C2 FIP1L1 FLVCR2 MRPS33 DNM1 TLE2 TIMM23 OAT DDTL BAAT ALDH1L1 GCK CTXND1 TSPYL1 NUDT19 CEBPA POMT1 EPB41L1 FOXN3 INF2 SERPINA4 UPB1 PLEKHH3 NDUFA2 PEX7 DNAJC22 GSTA3 FIZ1 CDH23 TSPAN12 MTSS2 PTGR3 COL5A3 DEMA1 UBR3 TCEA3 ABCB6 CDC14B OSBPL2 TMEM192 FGFR1 DDAH2 IQGAP2 ARVCF MGRN1 CMTM8 DENND1A SERPINA10 MLEC ATP6V1D BLCAP BCO2 NAGLU EGFL7 UBA2 GPI SERPINA5 ECHS1 ASPSCR1 CCND1 EI24 NUDT8 NUP160 RABEPK NDFIP2 PITHD1 SH3BGRL2 MID1IP1 EXTL3 ARHGAP32 CARS1 NTMT1 RAMP1 FN1 SHANK3 SREBF1 DECR1 FARP1 TIMM10 HGFAC
Column: NIHMS2009276-supplement-inline-supplementary-material-6.xlsx-Brown_Module_Genes-SYMBOL; NIHMS2009276-supplement-inline-supplementary-material-6.xlsx-Brown_Module_Genes-SYMBOL_updated

Genes (2258): RPL36 METRN ZNF66 NRM EME2 HRH3 RTN3 PKD1 OR4C13 BRIX1 ZBTB39 PRSS3 TJP3 NWD2 GGTLC1 CDC42EP5 KLHL6 FANCD2OS ZNF761 RFPL4A H2BC6 METTL15 ZNF678 SLC30A6 ZNF578 C10orf62 LRP12 RSF1 SPRING1 WNT11 CAPG CYP2W1 MLLT1 SPMIP9 ZNF141 TNFRSF10C DMRTC1B ZNF33B RPS18 FKBP4 FRYL GPR18 KRTAP9-2 OR9G9 CTSK PLEKHB1 NBPF19 OLIG1 UPF3B OR5F1 GCM2 CCDC68 CD3G PITX3 TYRO3 DUX5 SRPK3 SYT11 DYM C4orf46 BCL11B LRRN2 IFT80 PRR32 WNT8A E2F1 ANKRD30BL CHIC1 ADAMTS3 SLC41A1 RASL11A SMAD7 RPL7L1 SLC27A3 KDF1 IRGC PRH2 ZNF528 ACSF2 FAM3D DTWD1 MEPCE IGSF9B FAM184B DAGLA INAVA TMEM126B SP7 GJA9 SLC35G4 ZBTB47 CCR1 LIPF GTF2H5 SPDYE2 RAB3A ZNF616 CPD KCNJ9 GATA3 PRPF6 LYSET RTL1 HCN2 MZF1 OR2T35 TIMM8A OR7D4 ABITRAM LINGO1 TOMM5 PHF20 SLC7A10 ZIC1 TTC19 CTC1 CT45A1 ELOC ZNF730 MATCAP1 LYRM2 HECW2 PIK3CB ARL4A NUCKS1 RNF113A MPO SLC38A1 TRAF3IP2 RAET1G ZNF69 GPANK1 RUFY1 VHL DDX20 RPL14 PIGM ADAMTS4 CYP11B1 DEGS2 GRAMD2B RNASE1 CD34 TARBP2 MSANTD2 OR4A47 ZNF576 RPL32 CXCR6 DBF4 SDR39U1 COL9A2 CIP2A LYZL1 APOBEC3F NNMT LIN7B FLAD1 OR8B8 PPBP SLC32A1 TFIP11 KNOP1 ZNF100 PUF60 PLAC8L1 MTDH CHRNE SPIN2B CXADR EMSY AP3B1 MBD3L2 SLC6A7 KMT5A CELF5 FLRT1 GABBR1 ASB10 NPC1 BTBD6 ADPRM SPATA33 CSHL1 GATA2 PSKH2 ZNF253 LTB POLR3A ITGAM CCER2 ARL6IP6 EIF1B BAMBI RFPL3 PRELID1 F8 NFKBIL1 SYNC APCDD1 SPATA2L ENOPH1 C9orf40 MUC17 MAEL FOXD4L1 SIRPB1 TRIM51 FXN SP9 MUC20 EFCAB12 ZNF628 HGH1 ACSL4 ADRA1D TSEN54 PLK1 ST3GAL2 ADRB1 DCX GPR141 SUGP1 ZNF346 FOXE3 CNEP1R1 TFB2M KHDC3L SIAH1 ACR ZNF214 H2BC14 SACK1C CDKN2D ITGB4 ADARB1 GIPR CDR2L C2CD4D ZNF689 APBA3 KRT28 ZNF212 SLC26A6 PERP PTH KLK2 ZDHHC22 CATSPERQ CR1L MCAM ZNF432 ATP5MC2 EMC9 MRPS23 PDGFRA TIPE2 RPL19 NRROS DDX55 AVPR1A SLFNL1 GARIN6 KCNE3 SMIM40 RMI2 ZNF764 TNFRSF17 BORCS6 ZNF581 KATNIP RNF181 ELOVL5 TRIM59 PYY NUDCD1 ORAI2 UBTFL1 SRRD RBBP8 ZNF709 SYT15 RIOX2 EMCN CNR1 BICRA ZNF174 KCNE1 SNRPA1 PTGES AFAP1L1 MTFP1 BEGAIN GFM2 POMZP3 GK GP5 IFNL4 HOXC9 LENG1 S100A7 NPPB DMAC2 ARHGEF15 GOLGA8F PFN2 LAT TNR PLSCR3 MRM1 SERHL2 CT47A10 CEP135 COX17 GH1 MEST H3-3A GSG1L TGFBR3L BICD2 C8orf74 RBMX2 NKX1-2 PDK1 PRSS36 PITPNM3 RPS10 COX6A2 TMEM244 TIMM13 FGFR4 MRPL4 IGSF6 MDP1 CAMK2N2 C17orf58 CHADL IGFBP2 CASZ1 KCTD12 RHD GPR32 OXLD1 INTS6L CYP2A7 KRABD3 LILRA6 HSPB9 SRP68 CNNM2 SUPT20H ITK TSLIG3B DUOXA1 FCF1 MBLAC1 PACSIN1 OR5V1 BAG4 OR9Q2 SNX19 DRG2 DISP3 SUPT7L ZNF281 TAS1R3 MAPK12 KCNK5 DRD4 VCAN TAS2R60 ZNF292 CCNQ ARHGEF35 PDF ITFG2 SVOPL NKX6-1 OR10H4 IZUMO1R OR4Q3 TIPARP DCTN5 NUPR2 GBGT1 ABCB9 TGIF2 ZNF417 MTCP1 DUSP8 EIF4E SELE PDE4C CD79A C22orf15 HMGA1 ZNF587 NPY4R CYS1 P2RY8 CLDN7 TTI2 SIX5 POLD1 BCL2L14 SLC2A11 CCL18 NRG4 NXNL1 FNDC4 ZKSCAN5 CSF2RA PTGDR SCEL ZNF217 GPHRA TRIM48 RPS4X OR8G1 TSEN2 TMEM106C PRCC ZIM3 FBXL8 USP17L12 C12orf43 PRKCD MED30 PNO1 CDCA3 FBXW10 PSPH MISFA ZNF85 PNPLA5 SLC22A23 SAMD9 TNFSF4 TOP6BL RHOF EIF2AK1 CALML4 WIPI1 CEL TMEM65 FAM90A1 SOCS1 SHISA3 AGAP9 HSH2D DACH1 OR6C74 OVOL3 CELA2A RNF24 TP53RK TET3 BMERB1 BTG3 GMPR KRT75 TNFRSF13B GEMIN7 KRTAP10-12 TGIF1 CCDC107 FABP3 TNFSF13 MED27 FAM53B GDPD1 PRRT3 TTC16 DEFB108B C1QL2 MCM2 RGS19 NPM1 RABL2B WIPF3 SEMA4A TRIM64B SELENOW TRMT1 THAP11 PCED1B DIO3 TMEM185B SESN2 ANTKMT OR7C2 OR8J1 RBM4B HJURP APC2 CD80 PRPS1L1 FHIP1A SUMO2 SYNE3 DAB1 PTRH1 NEK2 H2AC12 OR2T12 IL12RB1 P2RY11 ZNF394 ARMC9 VANGL2 CNTLN CXCL2 BMS1 CGB2 GPHA2 GRAPL KLF16 GSTA2 XKR9 CBY1 FAM47B PLEKHG4 KCNK9 SOX30 PHF5A PXK NEMP1 MCM3 CEP295NL NPFF POLR2J2 TMEM41A DDX51 MEGF8 EMILIN1 UBL3 SPDYE3 PIGC TMEM154 NLRP9 CALML3 ZNF696 ZCRB1 PIANP C2orf78 GALNTL5 OPN1MW CENPU FFAR4 G2E3 CDK14 SMG8 OR56B4 FRMD8 GFOD2 GPM6A HES4 CCNYL1 CD274 ZNF771 LIPJ NUP210 ZEB1 SAMD10 LRRC37B COL11A2 FER1L5 ZIC5 XAGE2 MUC6 CRYGS GREB1 SCAF1 SLC50A1 HNRNPCL3 SDF2L1 PDE4D DEFA1B FBXO46 RNF4 KRTAP19-1 HCRT ASDURF CDKL3 ETV6 RIOX1 KCNJ12 PRMT8 RPL35A GAB2 NXT1 OR5K4 MCCD1 TERB1 FLYWCH2 HENMT1 C2orf42 FSIP2 MRPS16 CCDC13 OBSCN EIF3F PLA2G5 UGCG CCDC61 TUBA4A KCTD18 DYNLL1 ZAN RTL8C ANO10 SLC36A4 HAUS6 OLFML3 ALG10 NR2C2AP RPS7 KRTAP9-4 PIP5K1A NAF1 ATRX CARD19 IFNA4 ANKRD36 DKKL1 MPST IFT38 TNFRSF18 NDUFA3 TMEM209 STYK1 FITM1 CLVS1 PIK3C2B RAC2 PDE1A B4GALT2 FBXL6 LYRM4 KATNAL1 OR2H2 BTBD19 BCL2L2 BAK1 TMEM171 KATNB1 TTF1 ZNF445 NOTCH2NLA RPL39 MPV17L PGRMC2 MAPKBP1 PHB1 ERBB4 CASP1 RRM2B IGF1R SPRR2A TRAF3IP3 SNTB2 CHRNB4 HMGB1 NFATC2 SLC25A34 GDPD3 POTEG LDLRAD4 CDKL4 SCUBE2 LSM2 H2AC14 MPZL2 LRG1 REEP2 FAM86B1 RAB3IL1 MCRIP2 PRXL2B OR5M1 LAIR2 TXNDC8 TMEM278 ARL8A QPCTL STIP1 HR RFPL4B RGS17 CDKL5 PIWIL1 KRTAP12-3 OR2A4 AQP7 SNAI3 OR2B11 COL1A2 YWHAZ KCTD21 PF4V1 FOSL1 CNPY2 PDX1 KRTAP5-1 TP53BP1 OSBPL1A ABI3 RPL7 PTGER3 PRR7 ELF2 ZNF302 CUL4B CD48 PSTK RHPN2 LAD1 NUDT14 AKAP5 AURKA CXCR4 AARSD1 NIFK THOC3 EPRS1 MACROD1 CHAF1A F8A1 DDX25 ZNF749 POU2F2 EVA1B CDKL2 EPB42 C19orf25 RAC3 KDM4B TSPYL4 OR2M2 LHFPL4 CAPZA3 KRT6A LCE3A TEX26 UBE2M SEMA3G NPR2 LCMT2 EMC6 ADAM15 RFX2 PRR13 EXOSC9 WDCP SLC6A8 FRG1 TMEM115 CCDC106 S100A13 WFDC2 PRAMEF8 BOLL USP17L11 CD33 SERF1A POLR3K ACKR5 SGPP2 RPL15 UBXN2A DDX4 CALHM2 SPINT2 FAM236B IL2RA OR5A1 FGD6 XRCC6 TMEM238 TTYH3 H3C13 HMGN2 APBB1 HK2 NOP16 NCF1 CLEC18A RPL26 OR4C12 JARID2 PARD6G FAM3C SSBP3 MYO5B TTYH2 FERD3L DOC2B CIRSR ACTR5 AIRIM PRAC1 NUF2 SLC5A5 SEMA6C RCBTB1 H2BC17 TCF23 TIFA OR2AG1 BTF3 ZNF669 WNT3 C15orf62 ZRSR2 TUBB4B LRRC24 NPB ANKRD20A1 F8A2 OR5L1 EID3 NFATC1 PEX6 PDLIM4 TNIK RPL22 MDFIC JOSD2 POTEE WDR54 GRIN2B MIDN FHOD1 DPY19L1 IRS2 IKZF4 POU3F4 HNRNPA1 SLC4A1AP TEDC2 DENND1B ECE2 FCGR2C DCHS1 RAX2 POTED KLRC2 NHP2 TMEM71 GALM LAGE3 LCE3B C9orf50 CCDC59 PELI3 MTCH2 RPS19 ZSWIM3 MED20 PAX6 ZBTB2 MRPL11 RPS15A CRKL RPS5 FUT2 ZNF831 IFI27 CTNND2 GPR4 RAD17 HEYL LMAN2L ZNF28 ZNF765 CX3CL1 CSNK1A1L SLC25A19 TDRD12 INTU DRD2 OR4A5 ZBTB22 PDZD2 COPS9 KDM6A IDS FAM185A OR5H15 OGG1 THADA ZNF598 IRF4 SERPINB1 WDR18 METTL18 RANBP2 BCL7C ZNF440 CMTM1 TMEM183A TBPL2 FAM78A ADAM11 B3GLCT ZNF783 STX10 PHF6 CRP MZT2B UNC5A FGF21 ZIC3 ZNF79 PPP4R3B SPATA31A6 CIAPIN1 HYLS1 RWDD2B GALNT2 ZNF736 SLC36A1 ALMS1 DRD5 VCF2 OR2S2 CLSTN1 LRATD2 ZBTB46 SLC9D1 HIC1 DTD2 TEX28 RPL21 SEBOX C3orf62 TRIM46 ZNF805 MAP3K5 MAB21L4 C10orf95 GOLGA8N PKHD1 C11orf65 SPAG11A KRTAP9-1 ATP6V1F AURKAIP1 FAM227B VDAC3 DMRTA2 AJM1 AQP10 CD86 IL7 KCNK6 FANCA TRIB2 TOMM40 DKK1 BRWD1 THAP1 RPSA ZNF614 SPATA3 AFG2B SLC4A5 CEP78 NRBF2 GOLGA8A B3GAT1 PLPP7 OR10G3 ELOA2 HBZ DAD1 RTN4R MRTFB GRIK2 SLC6A2 DOC2A GAS6 ZNF142 PLVAP KRT26 RAN GAGE1 SYNGAP1 TMEM50B IQCJ KCTD13 SNX22 WASHC1 CLEC17A NBPF15 PPIH JAG1 CPNE5 CACNB2 RCC2 RPL8 IFNA16 ZFP37 CHRFAM7A PRIMPOL DCAF4 PPP1R26 NSA2 CCDC47 KRTAP2-3 TCTN2 ZDHHC12 IL36RN IER3 RNF151 SARDH LIMS3 FAM236C ZNF385C CD180 HSPB6 IFITM1 YBX1 MYOT HTRA4 ZNF622 STK10 PHYHIPL SAGE1 CD164L2 TMEM231 UQCC4 RAD51C APOLD1 GPATCH3 CASP10 SYP SLU7 LRRC8B PA2G4 SNX30 GON7 MYBPHL GPR107 PRR23E TP53TG3F UBE2S DAOA TSNAX TBC1D28 KCNMA1 STEEP1 RPL7A RNASEH2C SPMIP4 PSMD8 TRIM49 NAPSA XKR6 PRSS53 WNT3A CHP1 PIGH CYP2R1 FAM43B NMRAL1 WBP1L RPL23A CCDC188 NAGK KLC2 UNC13D LRRC36 ZSWIM5 KCTD9 AXDND1 TTC9 CAV3 FAM131C IFT70A H1-7 MTIF3 ESRRA TMED6 BMP4 OPRL1 OR4F17 BTC ZDHHC1 CDRT4 AIRE H2AJ BCL2L11 IFNA14 FOXO6 SNURF STX1B AGK OR5K3 OR4N5 SH3YL1 PNRC2 SELENOK UNC5B C19orf73 CTIF APOBEC3A_B FTCDNL1 RGPD2 MGA RPGRIP1 OR4C46 FAM3A BRSK2 ASPRV1 RPS29 GOLGA6L6 RBPJ NBPF12 KAT7 E2F6 TDG RPRM LRAT PRR20A SOX8 DLX2 B3GNT6 FIBCD1 ARMC7 DDX10 ZNF830 ITM2A UTF1 PLCXD2 GRIN2C HOXB3 ZBTB7B ATP1A3 GLB1L SFR1 SLC39A6 CXXC1 NKAPD1 MAG TPSAB1 MORN3 LMOD1 DUS3L OR2J2 SSBP4 SMAGP DOK3 C9orf152 RIPOR2 ZBTB24 PITX2 RCAN3 ANKMY1 GGTLC2 AMH ZNF519 PDE7A TRIM43 LYZ GOLGA6A ZNF35 MYO9A MSTO1 ACTL9 PTK6 DPPA3 SYNJ2 PRAMEF1 WDR12 SMCP POU3F3 P4HTM TIGD1 SYTL4 MRGPRG METRNL GDF1 SSX3 FXYD4 CRABP2 TRAPPC4 DNAI1 FZD7 CCL3L3 GNG14 KCNK7 OR2T27 NPFFR1 OR5T1 CSKMT DHRS1 RRP8 RPS3A CLRN2 CCDC177 STK16 NOS2 CCR10 ZFP69B CCL21 PBX1 CPTP FBRS CR1 HBEGF EPHA3 MORC4 SLURP1 CCNO TASP1 IL25 FABP5 ANKRD30A NBL1 ZNF532 XAGE5 ATAD3C GAGE10 ZNF335 FANCE USP17L7 SCNN1B ZNF784 AQP12B REG3G PAQR5 DUSP10 TBX1 NCF4 CASP2 RTP2 NOD1 SNUPN IFI6 KRTAP4-7 ATP2B4 ZFP90 CYP4F22 VPS33B PGC DOP1B RCOR3 BAGE5 KRT17 C16orf86 PCGF1 KRT18 ZNF682 P4HA2 ASCL2 MAPK6 GZMB KIF7 FAM25A AMZ1 TNFRSF25 UPF3A MAMSTR TSPAN32 JUP REG3A PET117 FCGR1A ZNF485 DCHS2 RPS6KA2 KIR3DL1 OR7A10 GOLGA8J RAB19 THOC6 GTF2H2C CACNB3 VHLL PPP2R3A CEACAM1 DEPDC1 ABHD8 VDAC1 KIAA1191 FUT3 HOPX YAF2 C1orf116 PLA2G2A ESPN FNDC11 WDR82 PRDM1 SASS6 TASOR2 GGCT MED12 PLOD1 SNX12 SMTN LAX1 INTS5 PGA3 MMGT1 TZMP1 OR4N2 GNG5 PEX3 SUSD3 ZNF124 ALDH3B2 NCAPG2 PROZ BAGE3 UBALD1 SPIDR NXF2 JAZF1 IGF2BP2 ENTPD8 C8orf58 DDX50 ATP5MG CST2 NUTM2F KRTDAP PDGFB QTRT2 RBL1 C11orf21 PFKFB3 IDO1 NDUFV2 RHBDD2 ZNF436 KRTAP9-6 OR8B2 PLD4 JSRP1 RASA4 ATP2A1 HS6ST2 NRL SGF29 ARID3B ULBP1 INCENP OR1E1 POLR2J3 ANKRD13D MRGBP KRTAP10-6 ITPKB PARP1 DNAJC5B PDCD4 HOXA1 CKLF KLHL41 ZNF726 TRIM61 SPATA24 CXCR5 ZNF728 STN1 TXN2 DEFB132 ZNF266 GDF2 SERINC4 LRRC25 TEP1 SLC35G6 ZNF341 TREX1 EFR3B LTF PTGFRN DRD1 RIOK2 DDX11 C4orf51 FES RHOH GLIS2 PEG3 MSC C3orf52 PHAX VDAC2 SSTR4 TOMM34 SULT1B1 GDF6 GINS2 HORMAD2 CCNT1 DDHD2 ZNF816 GIMAP1 SPMIP8 SLC68A1 DYNLRB2 ARHGEF2 ZNF697 EPHB4 PDLIM7 ZCCHC10 CDC26 CCDC85B ATP4A GOLT1B LDLRAD1 CCDC141 TFF3 C19orf84 PEX12 AKAP7 CHST1 ZNF219 KRTAP10-2 PSMG3 H3-4 UBALD2 TMX3 TP53TG3B RTP4 TMEM217 PIP4P2 METTL25 TAL1 NOL4L RUMY2 CISD2 EIF4B OR9G4 CMKLR2 KRTAP10-10 RNF121 CCR7 NUP93 EPHB1 HEATR1 CCDC9B OR51F1 ADGRD2 MIX23 MZT1 H3C12 DCLRE1C RPH3AL CLEC12B TEAD2 KANK3 SNX18 TMEM79 TRIM49D2 PABIR1 PGF SDCBP2 MALRD1 LGI3 TUB CHST10 LIPE ZNF383 DEPDC4 RASGRP3 NME7 CEACAM16 ASAP1 SPANXA1 YPEL1 USP17L15 OR2A2 DND1 DUX4 ALG10B BPIFA3 PBDC1 RPL36A RAB11FIP4 ANXA2R PKNOX2 DNAJC14 C7 DCTPP1 ST6GALNAC2 IL38 EIF4EBP3 VCPKMT PRKRIP1 TBC1D25 BACE2 SYT2 NAIP PTTG1 PML CCDC86 SRD5A1 PLK3 CD27 CTBP2 OR4B1 DHX34 RGS3 ZDHHC2 BRI3BP PPP2R2D KRTAP10-3 ZNF425 CHST12 SDCBP CSK CIMAP1A KIF4A SPATA6L CIT BAD USP17L3 S100Z ATP5MC1 NOP53 CD5 KCTD1 ODF2L TIPIN TXNL4B ACTRT2 CSGALNACT2 EXOC3L1 HSD3B2 FUT4 GLIS3 CNNM1 SMPD3 ANKRD10 NEUROD1 HCAR1 ZNF837 COXFA4L3 IRF2BPL CDR2 DEPP1 FNTB PPP2R2A UBXN4 IL1RAP LINGO4 HMGN1 RPS15 PALM3 LAMA3 NIP7 SPAG1 VPS37D P4HA1 ARHGAP23 RRAS GRIA1 INA SP140L OR4K15 SGCA ARMCX6 NKX6-2 PPP4R2 KCNJ4 DSG4 NAP1L2 B9D2 RPL5 ABHD16A ZNF117 MLPH KLRB1 A4GALT KLK7 GPR135 GASK1A TMA7 PRR23D2 PAGR1 RRP12 TLE6 PTBP1 ODAD3 DSG2 HMGA2 NPM2 DEFB131A ANKRD34B TTC32 SLFN11 IGSF3 BARHL2 ZNF705A SLC12A3 RAPSN ZNF705B RBMS3 OR11H1 POLD4 CSAG3 MANEAL BMP2 IFITM2 ZNF469 SPANXA2 SINHCAF TAS2R46 GP1BB OFD1 RAD23B CYRIA ICAM2 EIF3C TRIM72 SIT1 CCL19 WDR73 STMN3 RPS17 LEPR NEURL3 UGT2A3 UBL4B VCX NANOGP8 ARID1B SURF2 OR7C1 AGAP2 XPO4 ELOB PKIB SHFL MAS1 FTSJ3 HSF2 ERCC4 GPR132 SPA17 METTL16 TMEM255B GEMIN2 TCEANC2 TTC31 ARSG HAGHL TMEM160 GJC2 CKMT1A IQCK CIBAR1 PSG7 RFPL4AL1 POLR2M PPP1R2 PRR22 CLEC10A MYL6B LHX2 ADIPOQ KIR2DS2 SPIN4 ZNF461 RPP25 BTLA SLC6A17 RPLP2 ZFP82 DVL1 PWWP2A PLET1 GPAT2 SOX17 H2AB1 PDCD5 STXBP1 TGFB1I1 NRSN2 PGAP2 CCDC24 GOT1L1 GSTT2 ZNF419 LIAT1 HAUS1 OTUD7A CRIPTO ROGDI THAP12 NPNT DNAJC8 PRKCI PLP2 ASB1 NT5C3A CDC25C UNC93B1 SLC25A52 AMPD3 CHSY1 SUCO KCNK4 RRN3 ERP27 XYLT1 MFAP3 RSL24D1 CCL3 PIK3R3 QRSL1 KCNK12 ASB12 IRAK1 MUC5B MRPS17 NDUFAF2 AKR1E2 NUS1 ZNF157 NUDT13 CXCR3 NKX2-4 RNPS1 RRAS2 NUTM2A PHF11 OR2M5 MARVELD1 C1orf174 CAMK4 TOR2A DUX1 H4C15 NSMCE2 TRAPPC12 SLCO4A1 TMEM87A CCHCR1 BASP1 IRX2 MKRN3 PHETA1 RPS25 RPS3 POLA2 NCK2 EEF1B2 RWDD4 RPL17 BOLA2B MRGPRX1 ACYP2 MAF USP17L17 NOMO3 ARID2 RNF2 OR12D2 PDCD1 GP9 SRP72 SLC22A10 HROB CHMP3 TRAM2 LIPT1 H2BC13 TRAPPC9 TESC ITLN1 ATG14 POU5F1 PRIMA1 CDK19 CCL4L1 KLHDC8B MRPS18C ESF1 C1D SIRT6 RPL23 TUBA3C GOLGA1 XTBD1 HCN4 SULT1C3 TPM3 KCTD11 HSPE1 FANCG KCNJ5 RAET1L USP19 MX1 MAL TMPRSS3 SMIM10L2B OR4F21 GOLGA7B PHKG1 MZB1 CSTF2 RPL31 CCKBR TLR9 OR1D5 DOCK11 RUSC2 SLC16A3 CLEC18C B3GAT3 CBX1 DUSP2 DERL3 LGALS4 SETMAR IL27 MRTFA PACS2 PIK3CG PRPF38A LPIN3 SMIM23 GFY PRKAB2 FSTL3 HAPLN2 RNASEH1 POU2AF3 SNRPG PPP1R9B IRF7 IFT57 SIGLEC16 DUSP7 CDKN1B TRIM77 MAGOHB TMEM178A RPS14 TDRD9 PDCL3 IDH3A DTX3 MMD TBCB CACNA2D2 CAPN14 HSPA6 PLA2G3 SLC37A1 SEPHS1 CCNF PKMYT1 PPARG FEM1A OCSTAMP EXOSC6 LGALS7B ZNF14 CD22 KRTAP10-9 CD79B XRCC2 BRCA2 LUZP1 SPDYE5 CFAP157 SIDT2 TCAF1 MAP4K2 SSTR3 FRG2 OTUD4 PRAC2 HNRNPA3 FAM120C PRRT2 CIMIP2A C2orf69 SLC9A8 ZNF367 RHOV ELN ERI1 ROR2 EBF1 ZAR1L TTC4 ENTREP3 SLC29A4 SLFN5 OTULINL KRTAP5-8 PIM2 RFX8 FMOD MOCS3 PSAT1 SDHA RPS16 HCAR2 PF4 OR4N4 ANKRD36B PDLIM5 PRPF39 ABHD16B NRIP1 SNORC FAR1 CLDND2 RPS6 TMEM191B NUBP1 PTPN7 SPANXC GPR174 MFSD6L CFAP58 FEV CCDC88B DEFB104A ACTMAP DAND5 ZNF134 RFX3 GDAP1L1 CEACAM19 H3C8 CCDC88A NKX1-1 BOD1L1 ASPNAT GGT1 BTG2 RNF41 SAA2 TUBA3E SLC24A4 LPCAT4 PPIAL4F SRC CCDC184 ZNF10 KRTAP21-1 PAFAH1B2 UPK1B BTNL3 C18orf54 GTF3C5 EEF2KMT ATP6V1E1 SLC45A4 SNF8 SMIM33 GPR25 ZNF799 DYNLT3 KLHDC8A CDPF1 CLNK APOBEC3C NLRP6 DYNC2I1 NAT9 OR7E24 OR2T1 FOXD4L4 RPS21 UXS1 MIF4GD IHO1 PPP1R35 CKS1B TSSK6 DUXA CCT5 EDC3 PRELID3B SPAAR C2CD5 SV2C TRIM39 METTL26 ACER2 MESP1 TRABD2A UNC5CL ZNF845 PDZD11 E2F3 TFDP1 COL6A6 ZFPM2 AMZ2 RRS1 S1PR1 SLC48A1 MAGEA4 POP7 RPL37 NUTM2G HSD3B1 SAPCD2 SLC6A4 HMGB2 CRYAB FEN1 S1PR3 MTHFD2 EPB41L4A OSR1 HINFP ZNF746 PTDSS2 RIMKLB PGAM4 UBL4A PMEL SCX DDX60 C21orf91 MRTO4 PARM1 RCAN2 RPL34 DISP2 RGS14 MRPL10 SLC6A20 PSG1 STEAP2 CPEB3 RAMAC RPL18A H4C1 ZFP41 ADAT3 ZNF569 DNMBP OXCT2 SAP30 SCNN1A ZNF93 CDK5R1 GALR3 STRBP PYCR1 ZNF597 ADAMTSL2 PADI4 IMMP1L SNRPE BLM C1QTNF4 NICN1 THY1 OLR1 OR51D1 ATF2 SLC29A3 RECK KDM1A ZNF544 OLIG2 TOX2 ANAPC10 SPDYE16 C9orf72 SPATA31A5 RPL9 ATP6V0B UPK3A ZNF286A OR2A1 FGF2 TERF1 RNF212 CKB ERAP2 OR2A14 IER5L MRO MDN1 EBI3 B4GALT7 SIGLEC14 PABPN1L PRTG KRTAP10-7 XPNPEP2 TBC1D3C RPL27 FAIM ZNF723 TUBB8 FBXL19 UTP18 FKBP10 VCX3A CCDC137 LMBR1L PHLDB3 RNF145 MRM3 CTU1 AGA SOCS5 SYN3 POLD3 ZNF446 TSEN34 MRPL33 FLG CDC50A TACC1 RARB GPR183 TBX5 HES7 RAB1B YJU2 LCE1D ABCD2 COA5 TTC33 FA2H UPK3BL2 MAST3 IL4I1 FSBP ZNF625 EPC1 SLC61A1 CYP4Z1 TLCD3A TBX6 CUL5 MICALL2 KCNE2 PTF1A RALGAPA1 ZNF786 HBS1L KRTAP12-2 CIDEC GPX3 MATN1 SLC66A1 CT47B1 EDEM2 SLC44A4 NDUFB7 TUBA3D POGLUT3 CERS5 TMEM250 ZNF776 H2AZ1 APMAP SLC49A3 LMO1 SH3GL1 CPLX2 SETD1B SHLD2 SCGB1C2 LRR1 BRAF AEN PTPRCAP ETV3 BRD1 CDC50B TENT5B MRGPRE AMD1 RPLP1 EZHIP DGCR6L ERH RSPH10B2 VASH1 GET3 PERM1 SPDYE11 CASP5 ANKRD37 AKT3 MANSC4 PDILT PFDN1 SMN1 AKR1B15 SOCS2 ANXA8 MCTP1 XG CTAGE9 HMGCLL1 DUOX1 GORAB PIGN EVX1 KCNIP1 GRIN2A H3C15 NBDY NFE2L3 NDRG3 FCMR COIL SMIM30 ZNF385A SLC35E4 SBDS SYT3 YAP1 FPR1 CBX2 BBIP1 TESK2 CDK2AP2 METTL21A OR52H1 C8orf48 PRAMEF6 ZBTB37 C1QTNF9B SLC5A10 KRTAP10-1 TPBG FCHSD2 USP18 DPPA5 FOXD4L5 SPRYD3 LRP10 FGFR1OP2 IMPDH1 NBPF11 NQO1 MAPK8IP1 DIS3L2 CWF19L1 LHFPL2 PVRIG PLAGL2 THEM6 EHD1 RPL12
Column: NIHMS2009276-supplement-inline-supplementary-material-6.xlsx-Turqoise_Module_Gens-SYMBOL

Paper: PMC11326438 (part 1 of 3)
